Gene lists read by software from the paper's tables and supplementary files (Rummagene). Names were converted to human gene symbols, whatever the organism studied; row order is not kept.

Genes (12): ABCB5, ABCC2, ABCG2, GAPDH, MMP1, MMP10, MMP11, MMP14, MMP2, MMP9, NGFR, POU5F1
Column: pone.0062002.s007.docx-0-Gene
Caption: **Table S1**  Primer Sequence. (DOCX)  Click here for additional data file

Paper: PMC3633921
